Paper: PMC12385710
Gene lists read by software from the paper's tables and supplementary files (Rummagene). Names were converted to human gene symbols, whatever the organism studied; row order is not kept.

Column: diseases-13-00248.nxml-Table_2-Mapped_Genes_1
Genes (14): CLDN23, CHLSN, F5, SLC9A2, C2, XKR6, FAM117B, ABO, FAM167A, GATA4, BMPR2, SLC19A2, SBF2, MICB

Column: diseases-13-00248.nxml-Table_3-Colon_Sigmoid
Genes (5): MFHAS1, IP6K1, SEPTIN9, POLR2A, C2

Column: diseases-13-00248.nxml-Table_3-Ileum
Genes (5): MICB, RABGAP1L, POLR2A, IP6K1, C2

Column: diseases-13-00248.nxml-Table_3-Whole_Blood
Genes (5): C2, SLC19A2, MFHAS1, BMPR2, MICB
